Source: Rummagene, which extracts columns of genes from supplementary tables. Genes are given as human symbols even where the study used another organism, and not in the table's order.

Genes (1603): PSMC6, HCLS1, SUSD3, PFDN2, EXOSC6, TBC1D15, EXOC8, SNRPA1, MACF1, CAB39, LRBA, HLA-DPB1, APOBEC3C, LASP1, RPL5, NUDCD1, ME2, HPX, C1S, HLA-DQB1, KPNA2, STAT5B, RRM2, EIF4A1, FASN, HYOU1, COL6A1, EIF4H, RIOX2, PTPN7, ETF1, PON1, GPI, KRT80, CROCC, KLKB1, RDX, EEF1D, NELFB, CCT8, IFI16, CUL4A, SF3A3, EHD3, RPL28, PSMB6, PSMA7, GRHPR, ARF3, TUBAL3, OTULIN, CBFB, PSMB4, TNPO1, NANS, IGSF8, PIP4K2A, TBCD, OSTF1, UAP1L1, DBI, CAPZA1, RBBP7, TBC1D10A, CD47, TPR, PSMC1, ARF4, RECQL, EIF3A, SGTA, MCM6, SLC26A6, IQGAP1, RAB8A, TUBA1B, GYS1, ARRDC1, FTL, RAB10, STK17B, ADRM1, WDR82, TTYH3, PSMA6, SLC4A7, THOC2, RPS23, DSC1, HEBP2, S100A9, DCXR, PYGB, AP2M1, STX11, TBC1D10B, PSMD5, LRRFIP1, TCAF2, KRT77, GNB1, PPP6C, SEC24C, FLII, YWHAE, WASF2, M6PR, SMC1A, CD2, CBR1, FN1, DDX17, GRAP2, SELPLG, USP7, UBE2Z, GNAS, FMNL1, HSPA5, DCK, SERPINB6, UTRN, PRPF4, CPSF6, MSN, TNPO3, ABCF1, EIF3H, DCTN4, EIF4A2, ACAT2, ANKRD44, SRRT, ASH2L, RAP2B, TLN1, EIF3B, HSPH1, DNAJC2, ATP5F1A, CIRBP, VTN, PIK3R1, CD53, RPS5, AFDN, RNF213, UBE2K, EVI2B, PTGES3, ZZEF1, CD44, SNRPD3, CDC37, PLG, REEP5, PAFAH1B2, C9, SSBP1, CAP1, REXO2, ESYT1, ZC3HAV1, PPP4R3A, YWHAH, C17orf75, HPRT1, USP14, PLEKHF1, TUBA4A, GZMA, STK10, EDC4, PSMB7, RTRAF, DCD, EPB41, SMARCE1, RGS14, DDX39A, RAB35, BLVRB, WAS, CD84, NAMPT, WDR37, DYNC1LI1, HNRNPM, AIMP2, AK2, TRAF1, LSP1, ABHD14B, SLC3A2, SYNCRIP, SNRNP200, MAPK1, PRRC1, SH3GLB1, LSM4, DIP2B, MAP4K1, PRKACB, CD40LG, CLDND1, AGL, TMED10, SF3A1, ATP6V1A, KTN1, PBDC1, FDPS, PAICS, DNM2, ICOS, EXOC4, RPS2, RAB7A, CD3G, PTPN6, MAP4K4, MAPK3, ARPC1B, TRAPPC4, IL16, PGAM1, PHGDH, C2, SAMHD1, PRDX6, PPP4C, TMC6, CUL2, ITGA4, SMG1, HSP90B1, SERPINA3, IGF2R, PPP2R1A, PDCD6, RAB11FIP1, APOA1, C1QC, RPS17, IMPDH2, TF, DSC3, PPP1CA, ROCK1, ARHGAP31, FLNA, NAE1, KATNAL2, LCP1, SELL, NARS1, ADD3, GBP2, UBA2, MDH1, FTO, NAPA, TPM4, GNL1, STMN1, ARHGEF6, DNAJC7, LNPEP, TYMP, SNAP23, SF3B4, PFKP, CP, NCSTN, NONO, SCFD1, U2AF2, RPL15, RPL34, RPL13, PARK7, PARP4, CD70, ARCN1, SUGT1, HLA-DRA, DDX24, LAIR1, ILF2, THOC3, CYLD, RAE1, NAA15, ACTR1A, STMN2, SRP72, WIPF1, DYNLT3, CD48, RCSD1, CD3E, RO60, LMAN2, NUMA1, RPL10, ITGB7, PARP1, MYO1G, DSG1, COPG2, PAFAH1B1, NECAP2, TUBB6, VPS4B, TSN, SYNGR2, MYG1, ADSL, RAB8B, DNMT1, BSG, ANKFY1, CD7, IARS1, CD37, GORASP2, PALM2AKAP2, UROD, SEMA4D, CTSW, PDIA3, PKM, EIF3E, TRA2B, FNBP1, FBL, DOCK10, THOC5, CCT6A, CYCS, ARHGAP25, ARL6IP5, PSMB9, RPS16, PSMD3, IDH1, OXSR1, TSPAN14, WDR12, DNAJA1, GANAB, FNTA, IQGAP2, PSMD13, RPL4, SOD2, ANXA3, P4HB, GC, B2M, EIF3G, KIF2A, ACAD10, SLAMF1, ISG15, PREP, PSMC5, APBB1IP, SPN, ETFB, F10, RPL35A, NT5C2, NBEAL2, DARS1, STAT4, FABP5, SMARCD2, PURA, DHX15, LANCL1, SERPING1, SKP1, PSD4, CASP3, NSF, PDCD10, GLIPR2, PPP5C, THYN1, PLEC, VCPIP1, MFGE8, EIF6, CPSF2, CD27, SRM, PEF1, PRKCB, HNRNPUL1, SNRPE, GMDS, RPS3A, HSP90AA1, RPS18, RAC2, NT5E, AP1G1, ELOC, RPL27A, ANAPC7, MOB3A, ABR, CNOT1, NUDT16, PSMC2, RHOC, ERO1A, FAH, CXCR4, PSMG1, THBS1, CDK9, KNG1, HP, BLM, SERPINF2, COPS3, PFN1, HUWE1, MYO18A, EVL, GSTO1, DEF6, NXF1, GPR171, CSTF3, LRP1, LMNB1, RRM1, DYNC1I2, CYRIB, PRKAR2A, UBE2L3, RPA2, MTM1, CAPZB, PFAS, MIF, TNFAIP8, CALML5, PSME1, COPS5, ARF5, A2M, SERPINB12, HNRNPA2B1, MTPN, MTA1, SMARCA2, TM9SF2, PSTPIP1, HNRNPR, MTOR, PEBP1, HNRNPH2, RPL30, PSMB10, FUBP1, ARHGAP45, NOP56, TOM1, XPO7, NCAM1, GNAI2, KIF21A, STK24, SHMT2, RRAS2, CCT5, VPS35, TBCA, SDCBP, ELP3, TUBB, TPT1, PRPF8, SKIC8, PCNA, COPZ1, POLR2B, TTLL12, EIF2S2, DERA, FCN3, CTBP1, PDAP1, SKIC3, PRDX1, NAA50, COASY, ACAP2, GART, NCAPD3, PANK4, LAP3, VBP1, SSRP1, EDF1, CLIP1, HK2, FAS, PAK2, SLAMF6, EIF3M, LYPLA2, MCMBP, RHOF, MYH14, RPLP2, CTSC, RPS3, ORC2, WDR3, CWF19L1, PRDX5, GFUS, APOE, PRF1, GLRX3, FLNB, TOLLIP, S100A4, USP5, TMC8, MEMO1, PSMD2, CAMK4, GNA13, PSME2, ABCE1, TUBGCP2, RABGGTA, ADAM10, CLTCL1, C3, EIF5B, RPS20, ARHGDIA, ASAH1, XRN2, EIF4G2, MAT2A, C1R, CPA4, ARHGAP15, PFKL, WDR48, NDRG3, CDC42, MAPRE2, PAPSS1, OAS2, NAP1L1, RPL27, RNPEP, DCPS, ELP1, RPS28, SNU13, OGT, TCP1, IL2RA, ESD, FEN1, ITIH2, CAPZA2, MAP2K1, XPO4, LRG1, SMC3, EEF1B2, AMPD3, GLMN, CD80, PTBP1, LAMTOR2, PHB1, SMCHD1, MBLAC2, PRMT5, INTS7, CALR, COL6A3, GNB2, GPR183, DBNL, COPE, EFHD2, PCMT1, YARS1, PACSIN2, ITPA, SNX6, DNAJC5, COPB2, APEX1, GIT2, PSME4, SH2D1A, DOCK9, RPL7, ARHGAP17, C6, RBM39, YKT6, RNH1, PHPT1, RPS25, ACAP1, HGS, FARSA, CARS1, RAB1B, ANXA11, CMTR1, YWHAQ, PARVG, PSMD11, ARHGDIB, TOP1, GALK1, PARP14, CTSB, TPI1, CARHSP1, ATP1B3, ITGA5, ICAM2, DDX39B, HPCAL1, PSMD6, RPL18, PDIA6, MDH2, CASP14, COPB1, TAOK3, COPS2, PSMD8, ANP32E, ITIH1, EIF2B5, LY75, MTREX, SDHA, GSTP1, AP1B1, HLA-G, P2RY8, COPG1, PRDX3, CAPN1, EHD4, EIF3D, BLMH, S100A6, SMC2, PSMB3, PPP1R18, UBR4, CCT4, VNN1, SLC38A1, AMDHD2, MCM5, DIAPH1, LARS1, MSH2, MPI, SUPT16H, GSK3B, UTS2, OGA, CD5L, ITGAM, TNFRSF1B, RPL19, RPS27A, SMC4, CLIC1, EZR, METAP1, BUB3, CSDE1, RPL9, SEC24A, SEC13, GOT1, LCK, SEC23A, LGALS1, PPID, KRT1, SNX9, PA2G4, NT5C, LAMP2, PSME3, DNPH1, RPL14, ATP6V1H, ZAP70, DHX29, EML4, AP3D1, SRI, BAX, SLK, EIF3K, OPTN, NUCLEOLIN, POLR2C, TXNL1, MYLK, SERPIND1, TFRC, RPA1, PTPRCAP, KIF15, LCP2, CSK, IMPA1, TTC27, APOM, RAN, CELF2, UBA7, GSK3A, APOBEC3G, CRKL, PRPS2, TRIP13, RPL21, SPOCK2, EML2, JUP, AP2B1, SIN3A, NIBAN2, SNX17, CFH, KARS1, EIF2S1, CPB2, RUVBL2, EIF2A, DCTN2, DDB1, STAT5A, PABPC1, TRIM28, VPS26A, AARS1, PSMA4, EIF3L, H3C1, AGT, FRYL, DDX18, AAK1, S100A10, C4B, H3C15, AHNAK, IPO7, ACOT7, MYO1F, POLD1, ILF3, TFG, DHX36, TMOD3, CD3D, CNBP, PSMA1, PPWD1, RNMT, H3-7, NHERF1, PDE12, GIMAP4, CD82, PFDN5, C1QB, EIF3I, FYB1, CAPG, CD5, USO1, BANF1, TARS1, SLC29A1, RPL11, DDX21, DSTN, RPS6KA3, CD81, RTN4, MYADM, EEF2, WDR11, ANXA6, AKR1A1, RANGAP1, G3BP1, OLA1, H4C1, KIF5B, VAMP7, PPP6R3, PSMD14, NCOR2, C16orf54, CAND1, CHD4, KNTC1, CAPNS1, LYZ, ALDH16A1, KRT9, HNRNPU, POLR1A, AFM, PSMC3, DOCK11, CLIC3, RAP1GDS1, TPM3, APCS, CIAO1, PRPS1, PPA2, HARS1, THOC6, CS, ARPC5L, POLR2A, DPP3, FBLN1, ORM2, PPP1R8, GLG1, BIN1, STING1, SEC23B, SNRPF, CD9, CCR7, RARS1, HMGCS1, NCAPD2, PDCD6IP, UBE2M, RAB14, CNP, PSAT1, VDAC1, C5, RPS11, TNIK, DIS3, DPYSL2, HDAC7, VRK1, ARPC5, EXOC2, HLA-A, CD59, PTPRJ, ATG3, LYPLA1, LPXN, TSG101, INPP4A, UBA6, LANCL2, DPP9, IL32, GDI2, GEMIN5, CAST, RPS12, NSUN2, SMU1, HSPBP1, GET3, ADH5, RHOG, HLA-DQA1, ORM1, CSTB, CORO1A, STK4, NIBAN1, ELAC2, PPP2R2A, CD28, AMBP, ITGA2, RPSA, PPA1, ABRAXAS2, F2, PIP, LSM6, DYNC1H1, NFKB1, XPO1, IFT25, ARHGEF1, TXNDC17, SCAMP2, LGALS3BP, PGM1, PPIB, HSP90AB1, NCF4, GRWD1, VPS13C, GGCT, SND1, ITGB1, CACYBP, RHOA, IPO4, APAF1, HSPA4, GNAI3, MINK1, TES, ERBIN, GSN, THBS4, ICAM1, SH3BP1, PKN1, S100A8, ACTR1B, THEMIS, BZW1, PRMT1, MMS19, FBXO6, RPS19, HLA-B, NUP54, RPS24, PSMD12, UGP2, SBF1, LDHA, RPL22, HCFC1, G6PD, RNASEH2A, CYFIP2, APP, NACA, RPL24, DRG1, CDKN2AIP, MTA2, PPIA, ARF6, CLU, OGN, RANBP1, CD6, PLXNB2, WASHC5, MCTS1, RPS6, NUDT5, RPN2, CASP6, ETFA, UBE2O, TBC1D10C, PITPNB, GDI1, CFL1, EFR3A, YWHAB, KPNA3, EIF4G1, NUBP2, NEK9, RIC8A, ENTPD1, TRAPPC9, UBA3, FLOT1, POLR2H, LMAN1, CTSH, CCAR1, PCBP1, SHMT1, APOA2, PRPSAP1, WDR1, GZMM, TPP2, LRRC57, NUP93, ATP6V1B2, LRRC40, IFITM1, RANBP2, EHD1, SLC1A4, GLO1, IRF4, CFB, RNASET2, CIB1, LDLR, ADA, DDX46, PLSCR1, AIP, ACTL6A, NUP37, DGKA, CAPN2, VCP, TRIM21, RUVBL1, EFTUD2, FKBP5, SNX18, XPO5, RP2, IVNS1ABP, PPP1CB, AKR1B1, EED, ATIC, PRPSAP2, AQR, ACTN4, SYMPK, DPP4, TRAF3, NUP205, SMS, HPR, CPNE3, RPL7A, TKT, IGFALS, MAP2K2, H1-5, UNC45A, MYH9, DOK2, ITIH3, ALDOA, SLC44A2, SPTBN1, PDCL3, CANX, RABGGTB, PKP1, MCM4, CPNE1, CMAS, BROX, HLA-DPA1, THEMIS2, GMPR2, PGD, NDRG1, INF2, HLA-C, PRDX2, HNRNPA3, RCC2, SERPINC1, DNM1L, ALDH9A1, EIF5, INPP5D, PSMD1, EPRS1, MVD, PLP2, DDAH2, ASNS, CD58, WDR77, HDAC1, NAPRT, DHPS, CDC42SE2, LIME1, GMPPB, RPL3, RPL8, NPM1, CEACAM1, SAE1, SNRPD1, FGD3, ASMTL, RPS7, SNTB1, FAM91A1, RPA3, NAP1L4, RPS14, ANXA1, ABRACL, TRADD, ANXA5, RPN1, MICAL1, HNRNPH3, CBR3, PRIM2, RPS9, AP2A1, RPL10A, SRGN, PSMC4, ANXA4, RPL32, GALE, RPS8, ELP2, STXBP2, SH3BGRL3, SNX2, CCT2, KPRP, ACTR2, CSTA, ITIH4, SERPINB9, MTHFD1, NCKAP1L, VPS35L, VPS29, PRP4K, NAXE, HNRNPAB, CPPED1, ENOPH1, XRCC5, RAB3GAP2, POLR1B, QDPR, RFTN1, IDH2, KLC1, PIK3CD, ISG20, ACTR3, KPLCE, ELMO1, KRT78, HSPD1, F13A1, EIF3F, MECP2, NME1, SF3B3, DSP, RPL23, PTMA, RACGAP1, TNFRSF8, SERPINB1, USP39, CBX3, RAP1A, THOP1, CORO1C, SFPQ, SF3B1, NFKB2, ABI3, CD247, EIF2B1, DOCK2, ADK, RGS19, XPOT, SFN, CASP8, STAT1, MACROH2A1, APRT, HNRNPK, ATXN10, TUBB8, ITGAL, CHMP4B, CD226, PCIF1, RPL12, CTPS1, YWHAG, UBA1, RPS15A, MCM2, IFI35, DLG1, VAV1, CD74, PSMA2, HP1BP3, NAA10, MPG, GPRIN3, ANP32B, HRG, C1QA, EIF4A3, FKBP4, RAD50, PRPF31, PAFAH1B3, COPA, LDHB, GSDMD, GPS1, TBCE, DLST, PAXX, AHSA1, YWHAZ, RRP9, RPL6, GCN1, SERPINA1, HSPB1, USP24, ACSL4, PTK2B, MYL6, SETD3, KCNAB2, NUP62, GMFG, MCM7, APOA4, CPN2, TTN, NASP, MRE11, GIT1, PTPA, LARP1, EIF2B3, PTPN1, C4BPA, CCT3, DNAJA2, MPST, VIM, OAS3, RRBP1, TWF1, LSR, ZC3HAV1L, KIF23, CSRP1, CMPK1, STK38, XPNPEP1, PSMA5, SUB1, CCT7, LMNA, OXCT1, PTPRC, EEF1G, API5, ARHGAP30, COTL1, SLC16A1, TSLIG3B, PGK1, SCRIB, MVP, EPS15, RPL36, PGM2L1, CRYZ, NIF3L1, KPNB1, PSMB2, STX4, UCHL3, MAP2K3, WARS1, SRP14, GMPS, RAP1B, AP1M1, ATP5F1B, SLC25A3, C8A, ICAM3, PRKDC, SCAMP3, PDXK, ARHGEF2, NIT2, NUCB1, ILK, ADD1, CD4, ACO2, RACK1, RPL35, AHSG, GOLGB1, MAPRE1, TRNT1, CKAP5, CRLF3, PDIA4, HAT1, S100A11, FHIP2A, RPL18A, PPP6R1, PPAT, RPL31, SRPK1, ACP1, ABI1, CLTC, RTCB, ARPC2, PRKCA, GRB2, C1QBP, VASP, TIGAR, HNRNPDL, DKC1, SURF4, KHDRBS1, CD46, CLUH, FBXL8, EXOSC1, DDX5, UMPS, GBP1, RPS13, SLC2A1, U2SURP, NUDC, RIPOR2, ARG1, TBCB, NRBP1, VARS1, NAGK, NUDCD2, DDX6, TWF2, PYCARD, ECHDC1, ARHGAP4, DOCK8, CD8A, BST2, CTSD, MYO1C, HNRNPD, HNRNPL, MCM3, PECAM1, ZYX, GPX4, DENR, CSNK2A2, SKAP1, KRT6B, NCAPG, HADH, C8B, PDS5B, USP15, ITGB2, GMPPA, AHCY, GIMAP7, OTUB1, BPGM, ADSS2, EXOSC4, CCAR2, CNN2, AP2A2, APEH, HLA-DRB1, GNG2, ABHD10, LAMP1, RSU1, GBF1, CPSF1, SNRPD2, TRIM25, HK1, ATP1B1, S1PR4, GLOD4, NRAS, CHORDC1, RPS4X, KIAA0040, TRAT1, ACO1, DHX16, STIP1, PSMD7, PRKAR1A, VCL, TXN, RBX1, A1BG, APOL1, FLOT2, QNG1, IDI1, CPSF7, USP9X, ENO1, STXBP3, RPLP1, EMB, CNDP2, NCBP1, SRSF3, SREBF2, PRPF19, RAB21, PLCG1, ATP2B4, FERMT3, PSMB1, LTB, TAGLN2, INTS3, PPP1R12A, SLC1A5, AP1S1, HINT1, SEC31A, GFPT1, RELA, BRCC3, EMG1, NPLOC4, SERPINA4, SIT1, TTR, LBR, ENO2, KIF11, LAT, STAT3, TNFAIP3, ACLY, TMED2, CSE1L, FARSB, RCC1, RPS6KA1, PIP4K2B, RAB1A, H1-10, TYMS, FAM120A, GSPT1, SASH3, COMP, SPTAN1, BABAM2, RPL23A, FN3KRP, TGFB1, MRI1, GRK2, DHX9, COPS4, CUL5, ALDOC, SRP68, HNRNPH1, TGM3, SERPINF1, POF1B, AZGP1, DDX1, TRIP12, IPO5, STRAP, PREX1, NQO1, ARF1, PGLS, LGALS3, NUTF2, FHL1, TMBIM1, PSMA3, ACTN1, GBP5, PAG1, HYCC1, PXN, HADHA, SLC16A3, UBE2I, XPO6, PLAA, HMGB2, PGM2, PPP1CC, ANXA7, UPF1, ARHGAP1, TRIM23, STOM, RBBP4, CUTA, PNP, SIRPG, STAT2, DNPEP, RASAL3, FTH1, LAMTOR3, DRG2, EIF4E, LTA4H, DYNLT1, GYG1, SH3BGRL, PPP1R7, TOP2A, LRRC8C, CAMK2D, RALB, GSR, APOC3, GNA15, LSM2, APOB, STK26, TRPV2, CD38, HSPA8, GAK, UNC13D, CAT, UBE2L6, NOP58, SIPA1, TALDO1, SQSTM1, MTAP, ATP1A1, LMNB2, ANP32A, GZMB, FAU, ARPC3, BIN2, SLC7A5, TBK1, JAML, SSB, SAMD9, CD99, RASA2, ARFGEF1, XRCC6, LIG1, HNRNPF, GAPDH, MAPK14, CAD, HLA-E
Column: JEX2-2-e74-s003.xlsx-Proteomics_data-Gene_names

Genes (922): HNRNPA3, ACOT7, S100A11, GPS1, SERPINB1, CD82, CUL4A, PSMB7, COMP, WARS1, MSN, NCKAP1L, RAN, RPL34, CXCR4, C1QBP, CAPZB, AP1G1, SDCBP, EPRS1, EML2, RPA2, HNRNPF, C16orf54, EIF3D, AMBP, PSMA7, CYRIB, FHL1, HINT1, PFDN5, RPLP2, C1QC, XPNPEP1, DPP4, EIF5, FEN1, CDKN2AIP, WDR48, COPB1, PRRC1, PLP2, GMPR2, HPX, VTN, UBE2I, RAC2, YWHAB, TF, AMDHD2, NDRG3, LGALS3BP, STIP1, UCHL3, NT5C2, SEC13, RPL4, MTPN, LTA4H, RPL22, RPS19, RACK1, MOB3A, GSR, HNRNPU, APOBEC3G, ACTR3, DNAJC2, CLIC1, APOBEC3C, AZGP1, C1QA, MACF1, AK2, SPN, QDPR, PSMA6, BAX, RRM2, GRHPR, RPL3, PTGES3, HSP90AB1, RPL18, COL6A1, VPS35, EIF5B, FASN, WDR12, TPT1, PLG, FNTA, RPL11, SEMA4D, DSTN, EIF3H, MACROH2A1, ADH5, TBCB, ALDOC, API5, TXN, NECAP2, CTSD, PAK2, ACTN4, SUGT1, CSRP1, SFPQ, SLC16A1, COPS3, A2M, RIOX2, MVP, PTPRC, PFAS, IFITM1, CD37, HNRNPA2B1, CALR, LAP3, DCPS, PPA2, CTSC, RPS24, HPR, PSME1, TRA2B, SSBP1, RAB8A, ECHDC1, ELP2, CS, RO60, FLNA, PPID, APCS, RPS16, SELPLG, C1QB, CAPZA2, RPL28, RAB1B, NIT2, PRPF19, TFG, AKR1B1, RPL23A, FKBP5, SRP68, SH3BGRL3, NUDC, SRGN, RCC2, SERPINC1, LYPLA1, PPP2R1A, ACP1, PBDC1, EFTUD2, NAP1L1, STX4, TUBB, PFN1, ATP6V1B2, CTSB, YWHAH, HNRNPH1, C9, PPIA, DIAPH1, LCK, ATP6V1A, PRKAR2A, ANXA3, CANX, EIF2S2, ITIH4, PTBP1, RAP2B, CCT7, HLA-DQA1, RARS1, COPB2, KARS1, ABHD14B, PARP1, FN1, HADH, VCL, EIF3B, FLOT1, LSP1, IDH1, PPP4C, TCP1, C3, SERPINF2, PSMD5, ACTR1A, RPS27A, HRG, EIF3G, NAA15, RPA1, PGM1, CPSF6, SH3BGRL, SEC31A, ORM1, GGCT, STMN1, SMS, CFH, PSME2, PRMT5, RPLP1, LSM2, CCT6A, ARPC2, RANBP2, RPL13, EIF2A, HNRNPD, RPL21, YKT6, ACAP2, LYPLA2, RPS12, SLC3A2, RPS25, LDHA, SNX2, STMN2, THBS1, ACO2, RPS7, RNF213, SNRPD1, DPP9, UROD, SF3B1, RPL19, IMPA1, GANAB, SMC3, LMNA, RPS17, TTN, MEMO1, THYN1, UBE2Z, GYG1, HLA-DPB1, PGLS, XPO1, SELL, DCXR, SNRPD3, TRAT1, LMNB1, CNBP, NUDT5, MDH1, RRAS2, LARP1, DCD, ETF1, EIF3K, NME1, VASP, HUWE1, RANBP1, PGM2, PPIB, PTPRCAP, DHPS, VBP1, PDS5B, CBR1, MCM6, RAP1GDS1, EIF3F, APOA1, RPL12, OXSR1, DRG1, CD81, TPM4, RRM1, EPS15, EEF1G, DNPH1, HLA-DRA, CWF19L1, ALDOA, SF3A1, CAPN2, PSMB1, ME2, CD3E, RPS28, MPI, OTUB1, TNPO3, DNPEP, GLRX3, SPOCK2, CUL5, SCFD1, TOP1, EIF6, XRCC6, STAT1, DDX39B, SIT1, CD5, RNASET2, COTL1, SLC7A5, LASP1, HP, P4HB, EML4, PAFAH1B2, PKM, LMAN2, EVL, AHSA1, PA2G4, A1BG, CCT2, HDAC1, TXNDC17, ARHGAP30, ITGB1, CKAP5, PSMB4, PACSIN2, PTPN6, CNDP2, PGD, HPCAL1, ARF3, RSU1, UBE2K, VCP, NHERF1, PSMB10, WDR77, PPA1, CCT8, SMC4, NAMPT, RPS20, SLK, PDCD6IP, FDPS, EIF2B1, PSMA2, MTAP, FNBP1, HLA-G, STRAP, CD2, TBC1D10B, NASP, PCBP1, PPP5C, ELAC2, UBE2M, SLC1A5, PSMB3, IQGAP2, RPA3, PLAA, RALB, SUB1, EIF4A1, FERMT3, CLU, KIF23, PLEC, GDI2, UBE2L3, PRDX1, CD44, TOP2A, EFHD2, FMNL1, PRDX2, KPNB1, RPL36, ADAM10, NOP56, RDX, PON1, POLR2H, FAM120A, DYNC1I2, G3BP1, ICAM1, GSTP1, AARS1, ENO1, RACGAP1, EIF4G1, GZMA, USP14, HSPBP1, XRCC5, KNG1, GLO1, RPS3A, PDAP1, HNRNPR, SF3B4, MYH9, ANXA4, PYCARD, NUMA1, ANP32A, HPRT1, CBX3, ITGA4, LCP2, MIF, APOE, CIRBP, ERO1A, CCT3, REEP5, S100A4, AP1B1, RPL14, MTREX, AHCY, EEF1B2, CARS1, SERPINA3, PABPC1, UBA1, APEH, GBP1, HSPA8, APOA2, ADRM1, SUPT16H, PPP1R7, F2, SEC23B, PRPF8, DDX24, SASH3, YWHAG, ADD1, RTCB, DPYSL2, VPS26A, IPO5, PPP1CC, UGP2, CASP6, FLOT2, PDCL3, MYL6, HSP90B1, ARF6, ACLY, NIBAN2, PURA, RAB10, EIF4A2, AHNAK, RPS13, PSMB6, RAB14, PSMG1, U2AF2, RTRAF, PAXX, IDI1, RPS15A, AGT, REXO2, RPS9, ANXA7, CRKL, MYH14, ABCF1, TPM3, APEX1, ACTN1, ADD3, NARS1, EIF3L, HNRNPAB, HLA-B, NUCLEOLIN, ACO1, APOB, CLTC, OLA1, KRT9, RAB7A, DBI, PNP, HSPH1, PSMA5, COPE, GPI, SNRNP200, CAPN1, NANS, ARPC3, UPF1, C6, TUBB8, CROCC, COPA, XPO7, CORO1C, FKBP4, XRN2, USP7, HNRNPH3, HLA-A, HSPD1, MCTS1, CCT5, SNRPF, KTN1, NAXE, PAPSS1, MDH2, FAH, COPS5, RPL10A, C1S, UTS2, ICAM3, RPS8, IFT25, OSTF1, RAP1A, MAP4K4, DDX6, RPL8, TPP2, TNFRSF8, CD47, CHD4, USP15, SKP1, CD3D, RPS11, PEBP1, ESD, KCNAB2, ADSS2, SEC24C, MAT2A, GART, RAB35, BSG, YWHAE, ABRAXAS2, H3C15, RPL7A, PPP1R12A, GC, C8B, AP2M1, ENO2, EIF3I, CAPG, NPLOC4, PRDX6, COPS4, HCFC1, SERPIND1, RBX1, CDC42, NDRG1, SLC2A1, AP2A1, CAPZA1, IL16, CD9, RAB1A, OGA, RPL7, CP, RPL35, ENOPH1, TES, USP39, IGSF8, TNPO1, EEF2, AGL, RHOA, SRI, BRCC3, RNH1, LRRFIP1, RCSD1, NAE1, SMC1A, SSB, ANXA1, PLCG1, RHOG, NAA10, CASP3, PSMA1, EIF4E, RPS23, RNPEP, CYCS, TSN, EIF3M, H1-5, CD8A, ABRACL, HK1, NUCB1, EZR, ANXA5, CMPK1, CFL1, SRP14, ARCN1, DDX21, PRDX5, PTPA, PCMT1, SLC16A3, CDC42SE2, NOP58, FTL, HNRNPM, CELF2, DDB1, YARS1, KIF5B, CLIP1, ANP32B, TKT, KHDRBS1, DDX39A, RPS18, CDC37, RPL24, CAT, AHSG, ARHGDIA, BIN1, BLMH, GSTO1, RBBP4, ACTL6A, S100A10, EIF2S1, UBR4, GDI1, PSME3, NUTF2, PSMD6, TFRC, ATP1A1, PARK7, GOT1, ABHD10, VIM, TPI1, HNRNPL, LCP1, SH2D1A, PRPS1, CAPNS1, PSMB2, DEF6, TXNL1, LMAN1, AP1M1, YWHAQ, SERPINA1, CPPED1, FLNB, SDHA, ICAM2, SERPING1, ACTR1B, PITPNB, IGFALS, KATNAL2, FAU, SRSF3, SYNCRIP, CSE1L, SNRPD2, KRT1, CBR3, GMPS, IMPDH2, CCT4, PSMA4, PDCD10, LANCL1, GAPDH, PRPSAP2, GNAI2, CD53, TBCA, UBA3, MVD, DHX15, ORM2, CFB, FUBP1, RASAL3, AP2B1, CUL2, EHD1, PHPT1, ARF1, RBBP7, CD4, NAP1L4, RPS4X, PDIA3, CUTA, DERA, H4C1, TAGLN2, G6PD, HSPA5, RRBP1, PGAM1, HNRNPK, ITIH2, KPNA3, DDX17, DKC1, TUBA4A, AP2A2, PDIA4, SERPINB6, RPL5, CSTF3, RPL15, PPAT, IPO7, GIMAP4, MAPK1, LDHB, WDR82, PGK1, GBP2, GNAI3, HEBP2, HNRNPDL, ISG20, EDF1, IL2RA, ITGB2, TALDO1, ALDH9A1, SRM, LMNB2, C4B, SRRT, HLA-DRB1, ARPC1B, GNB1, RPS2, RPL10, SPTAN1, TTR, TGFB1, ILF2, ITGAL, SSRP1, EPB41, RPL31, HARS1, WDR1, MCM3, STXBP2, EIF3A, TPR, TARS1, PSMA3, TIGAR, FABP5, IQGAP1, CBFB, RPSA, DENR, EEF1D, RBM39, CNN2, CAND1, PREP, USO1, ACTR2, TWF2, CACYBP, TLN1, THOP1, S100A6, MYO1G, RPS6, PAFAH1B1, ATP1B3, CHORDC1, PSAT1, APP, FARSA, CSTB, NACA, MTA2, DBNL, PFDN2, STOM, PPP6R1, ITIH1, PSMD1, VNN1, GMFG, MAPRE1, CTSW, PDIA6, B2M, PAG1, H3-7, YWHAZ, CD58, U2SURP, PRDX3, FYB1, RPL6, HLA-C, RANGAP1, SNRPE, BIN2, PSMB9, AP3D1, XPOT, SLC1A4, AFDN, C5, CD48, NIF3L1, DHX9, ADA, ANXA6, DCTN2, AKR1A1, PPP1CA, BUB3, GLOD4, RAB8B, RPL27, RPS3, SNRPA1, SOD2, HCLS1, LSM6, ADSL, NPM1, HMGB2, RPL9, ELOC, SF3B3, SPTBN1, RPS14, NRAS, FBLN1, ARHGDIB, SND1, CAB39, ITGB7, LGALS1, MAP2K1, ILF3, SMU1, VARS1, FTH1, ALDH16A1, ACAT2, SERPINB9, ARPC5, DPP3, LGALS3, COPS2, GLIPR2, LBR, HSP90AA1, STK10, OXCT1, RPL35A, RPS5, CORO1A, GRB2, ATP6V1H, HSPA4, CAP1, SF3A3, PAICS, GZMB, GSN, QNG1, PCNA, C1R, RAE1, TUBA1B, RPL32, C4BPA, MYG1, ASNS
Column: JEX2-2-e74-s003.xlsx-enriched_above_threshold-UC

Genes (671): RAB1A, GNB1, ANXA11, FERMT3, STOM, ITIH1, CFL1, ARF4, HNRNPD, PAG1, PGK1, APOA2, PRPS2, NUTF2, GMFG, KIF5B, PABPC1, ELMO1, STIP1, RAB1B, PTPRJ, ACTN1, CYFIP2, XPO7, XRCC5, COPB2, PSMD7, FASN, ELP1, SFN, PGAM1, ATP1A1, GNA15, CALML5, AMBP, RAB8B, EMB, SRM, PECAM1, SLC29A1, MCM3, RUVBL1, RPLP2, RPS3, NAPA, SELL, PSMD6, CAPN1, ACTR2, TRADD, LMNB1, SPTBN1, STX11, PCBP1, THEMIS, PRDX1, DSC1, UBA1, PPIA, RDX, PPP2R1A, EEF2, COPB1, STRAP, GSTP1, PSMC5, GSN, PPP1R18, PLCG1, HLA-G, B2M, EHD4, TF, ICOS, MAP4K4, GZMB, APRT, RBBP7, ABCE1, RUVBL2, F2, YWHAQ, XPOT, TWF2, LDHB, MCM6, MCM5, ENTPD1, DYNC1I2, ENO1, GSTO1, MYL6, CD3G, SRRT, DOK2, IGSF8, PRPF4, THBS4, STK26, SLK, PRMT5, EHD1, CD37, DBNL, ITGA5, DIAPH1, SMC2, EIF3L, CCT4, PSMD12, IMPDH2, SPTAN1, ARRDC1, GNL1, RAC2, TPI1, AHCY, CD48, PCNA, STMN1, USP9X, FLOT2, GMPPB, ALDOC, GNA13, HDAC1, SNRNP200, DDX39B, ANXA5, PYGB, PSMA1, HCLS1, PSMD1, EIF3D, C1R, MSN, PSMA5, UBA6, MRI1, CROCC, CD6, PLXNB2, EIF3K, SLC16A1, GNAI2, CD9, PSMD5, CS, VCP, DNAJA2, GFUS, TPM3, TPM4, ATP1B3, CAP1, EIF2S1, NAA10, TAGLN2, HSPA4, NBEAL2, CD46, PSMB3, GBP5, SHMT1, RHOA, HNRNPU, ROCK1, DCK, PDCD6IP, SLC1A5, CD3E, ACTR3, PRPF19, NPM1, TALDO1, GRB2, SAMHD1, SERPINA1, ACAP1, PTGES3, MYADM, RACK1, SF3B1, PRKDC, ANXA7, TBC1D10C, HLA-DPA1, ALDOA, PSMD11, C5, YWHAE, CLU, NUMA1, GNAI3, COPA, YWHAG, PRPF8, YWHAH, RAP2B, LRRFIP1, C1QB, CAND1, SNU13, AHNAK, EFTUD2, ACTL6A, DDX5, ACTR1A, C4BPA, ANXA4, ICAM2, TRIM28, FAS, RPA1, ICAM3, PRDX6, RRAS2, NRAS, PCMT1, GBP1, PSMD14, NDRG3, ZAP70, LASP1, MYH9, ATP5F1B, C4B, ARPC3, CPNE3, ENO2, ITGAM, CCT5, BSG, CD59, STK4, PSMC4, EIF4A1, CP, GNB2, PSMA3, ADK, PRMT1, MYO1C, XRN2, ARHGEF1, ADA, DPYSL2, DOCK10, CORO1A, TUBA4A, PSMD3, ACLY, DDX17, AARS1, CCT6A, ITGAL, DCD, KLC1, CXCR4, PHGDH, MTHFD1, SNRPD3, SMC4, RAB35, S1PR4, RPL30, GDI2, MVP, CSE1L, VARS1, ARF6, WDR82, VRK1, CD53, IQGAP1, SNRPD1, EVI2B, CALR, ARF1, PFKP, SLC7A5, CCT2, CNP, RAB11FIP1, RPL5, SLC44A2, CD74, POLR2A, NAA15, SLC16A3, UGP2, BST2, HSP90AB1, CTPS1, HNRNPK, CLIC1, PSMB1, PSMB10, DNM2, RNH1, DHX15, MCM7, RGS19, TUBB8, CD99, PPP1R12A, PPP1CB, GMPS, TCP1, CD44, PTPRC, EIF6, VPS29, PTPN1, PKM, RASA2, SF3A1, G6PD, CD47, EEF1D, SCAMP3, TARS1, SPN, ATP2B4, CLDND1, ARF5, PEBP1, USP14, EPRS1, GLIPR2, PFN1, HSPH1, PLG, NONO, SNRPD2, HP, LCK, RPL12, TPR, NT5E, LDHA, PTPRCAP, CAD, NCBP1, AHSG, HPRT1, GFPT1, PSMA6, VPS35, SKIC8, CD2, KRT1, CDC42SE2, PPP1CA, HLA-C, MCM2, CAPZA2, TNIK, TLN1, IL16, ITGA4, IFI16, PSMD13, PARK7, HLA-DQA1, LCP1, ESD, XRCC6, EFR3A, INPP5D, ACOT7, CBR1, WASF2, GAPDH, ALDH9A1, CD5, DPP4, RARS1, EIF3A, S100A10, RFTN1, UPF1, ZC3HAV1, CD81, IQGAP2, SH3BGRL3, RAP1A, IARS1, MYO1F, RPA2, H4C1, SNRPE, KIF21A, TXN, PSMB9, ADAM10, CSK, CFB, COPS4, SLAMF6, ARPC5, SND1, HPX, SNRPA1, TNFAIP8, EIF3F, MOB3A, DOCK8, FN3KRP, ADH5, NOP58, TUBAL3, S100A6, TNFRSF1B, WARS1, ARPC2, RAN, PPP2R2A, RALB, CAPZB, EPB41, CCT7, HSPA8, CLTC, ESYT1, MINK1, UMPS, TNFAIP3, ACTN4, ATIC, CCT3, FMNL1, ITGB1, SMARCD2, APOE, CAPZA1, GC, RPSA, S100A4, SERPINB9, NCOR2, RAB14, MYO1G, ITGB7, WDR1, MAP2K1, PSMA4, LGALS3BP, SNAP23, TTLL12, GART, GPI, SAMD9, HNRNPL, DNM1L, RAB7A, SLC38A1, SLAMF1, EIF3H, UBA2, SIT1, C3, TUBB, GNAS, LAT, RPS9, C16orf54, SF3B3, HK2, TCAF2, HLA-B, LIME1, ARHGDIA, ARHGAP30, PLP2, CDC42, PPP1R7, LAP3, OTUB1, S100A11, NANS, PSMD2, GLO1, H3C15, STXBP3, DSG1, TMC6, MDH1, VASP, BUB3, ITGB2, STX4, KHDRBS1, RAB10, C1QC, APOB, EIF3B, ANXA6, SERPINA3, NHERF1, AP2B1, KTN1, EEF1B2, RCC1, RPLP1, HLA-DQB1, TUBA1B, NAP1L1, COL6A1, PA2G4, CCT8, EML4, G3BP1, ILK, EEF1G, CAPG, TPT1, PON1, NAMPT, A1BG, RASAL3, PSMC2, RAP1B, PPA1, STK10, SREBF2, NIBAN1, CD226, DSP, MTREX, PNP, TMC8, LSP1, FEN1, KRT9, DYNC1LI1, GRK2, FN1, CD7, C9, SLC3A2, PRDX2, COTL1, STAT1, LARS1, RRM1, PSME1, PSMA2, DOCK11, RBBP4, UTRN, NCKAP1L, RNF213, ARPC1B, TRAPPC9, COPG1, KCNAB2, VTN, CASP14, COPE, UBR4, SNTB1, RPS2, TRIM23, STXBP2, STK24, XPO1, MCM4, DYNC1H1, EIF3M, SLC2A1, SEC23B, PSME2, RHOF, NDRG1, CIB1, CAB39, PSMC6, DOCK2, EIF3E, SPOCK2, HLA-DRA, VIM, FLOT1, A2M, CD38, MIF, PIK3CD, DHX9, RIPOR2, CYRIB, CD3D, CD4, PPP6C, NIBAN2, SLC1A4, DDX6, GNG2, YWHAB, HLA-DRB1, SDCBP, FARSB, HPR, TPP2, ICAM1, ARHGDIB, MTA2, ANXA1, HMGCS1, TFRC, KARS1, PAICS, EIF4A3, SERPIND1, ITIH4, KPNB1, CNN2, HSP90AA1, FLNA, TKT, CD8A, PSMD8, PSMB4, DIP2B, DARS1, SELPLG, ITIH2, PFKL, OSTF1, NARS1, PTMA, PTPN6, CPNE1, SHMT2, PDCD10, EVL, ACSL4, FLII, PDCD6, TBC1D10A, ARCN1, CD247, APOA1, PSMA7, PLEC, EIF3I, MYH14, RAB8A, TOP2A, HLA-A, ASNS, CD82, OLA1, YWHAZ, CLIC3, RHOG, RTCB, IFITM1, RPS27A, LGALS1, TSPAN14, HAT1, JUP, FARSA, LSR, RECQL, EZR, TRAT1, PSMB2, IPO7, DEF6
Column: JEX2-2-e74-s003.xlsx-enriched_above_threshold-LC

Paper: PMC11080737
